Paper: PMC12146350
Gene lists read by software from the paper's tables and supplementary files (Rummagene). Names were converted to human gene symbols, whatever the organism studied; row order is not kept.

Column: Table1.xlsx-go_pathway-gene
Genes (381): AACS, AASDH, ABCB11, ABCD1, ABCD2, ABCD3, ABCD4, ABHD1, ABHD2, ABHD3, ABHD5, ACAA1, ACAA2, ACACA, ACACB, ACAD10, ACAD11, ACAD9, ACADL, ACADM, ACADS, ACADSB, ACADVL, ACAT1, ACAT2, ACBD5, ACLY, ACOT1, ACOT11, ACOT12, ACOT2, ACOT4, ACOT6, ACOT7, ACOT8, ACOX1, ACOX2, ACOX3, ACOXL, ACSBG1, ACSBG2, ACSF2, ACSF3, ACSL1, ACSL3, ACSL4, ACSL5, ACSL6, ACSM1, ACSM2A, ACSM2B, ACSM3, ACSM4, ACSM5, ACSM6, ACSS1, ACSS2, ADH4, ADH5, ADH7, ADIPOQ, ADIPOR1, ADIPOR2, ADTRP, AIG1, AKR1C1, AKR1C2, AKR1C3, AKR1C4, AKT1, AKT2, ALDH3A2, ALKBH7, ALOX12, ALOX12B, ALOX15, ALOX15B, ALOX5, ALOX5AP, ALOXE3, AMACR, ANGPTL3, ANXA1, AOAH, APOA1, APOA4, APOA5, APOC1, APOC2, APOC3, APPL2, ASAH1, ASAH2, ASAH2B, ATP6V1B1, AUH, AVP, AVPR1A, AWAT1, BAAT, BDH2, BRCA1, C3, CAV1, CBR1, CBR4, CD36, CD74, CEACAM1, CEL, CES1, CES2, CNR1, CPT1A, CPT1B, CPT1C, CPT2, CRAT, CREM, CROT, CRYL1, CYP1A1, CYP1A2, CYP1B1, CYP24A1, CYP2A13, CYP2A6, CYP2A7, CYP2B6, CYP2C18, CYP2C19, CYP2C8, CYP2C9, CYP2D6, CYP2D7, CYP2E1, CYP2F1, CYP2J2, CYP2S1, CYP2U1, CYP3A4, CYP4A11, CYP4A22, CYP4F11, CYP4F12, CYP4F2, CYP4F3, CYP4F8, CYP4V2, CYP7A1, DAGLA, DAGLB, DECR1, DECR2, DEGS1, DGAT2, DLD, ECH1, ECHDC1, ECHDC2, ECHDC3, ECHS1, ECI1, ECI2, EDN1, EDN2, EHHADH, EIF6, ELOVL1, ELOVL2, ELOVL3, ELOVL4, ELOVL5, ELOVL6, ELOVL7, EPHX1, EPHX2, ERFE, ERLIN1, ERLIN2, ETFA, ETFB, ETFBKMT, ETFDH, FA2H, FAAH, FAAH2, FABP1, FABP3, FABP5, FADS1, FADS2, FADS3, FADS6, FASN, GCDH, GGT1, GGT5, GHSR, GIP, GLYATL2, GNPAT, GPAM, GPAT2, GPAT4, GPX1, GPX4, GSTA1, GSTM1, GSTM2, GSTM4, GSTP1, GSTZ1, HACD1, HACD2, HACD3, HACD4, HACL1, HACL2, HADH, HADHA, HADHB, HAO1, HAO2, HPGD, HPGDS, HSD17B10, HSD17B12, HSD17B4, HSD17B8, HTD2, IL1B, INS, INSIG1, IRS1, IRS2, IVD, LEP, LIAS, LIPC, LIPG, LIPH, LIPI, LONP2, LPGAT1, LPIN1, LPIN2, LPIN3, LPL, LTA4H, LTC4S, LYPLA1, LYPLA2, MAPK14, MAPK3, MCAT, MCEE, MECR, MFSD2A, MGLL, MID1IP1, MIF, MLXIPL, MLYCD, MMAA, MMUT, MORC2, MSMO1, MTOR, NAAA, NCOR1, NDUFAB1, NR1H2, NR1H3, NR4A3, NUDT19, NUDT7, OLAH, OXSM, PAM, PANK2, PCCA, PCCB, PCK1, PCK2, PDK1, PDK2, PDK3, PDK4, PDP1, PDP2, PDPR, PECR, PEDS1, PER2, PEX13, PEX2, PEX7, PHYH, PIBF1, PLA2G10, PLA2G15, PLA2G1B, PLA2G2F, PLA2G3, PLA2G4A, PLA2G4B, PLA2G4C, PLA2G4D, PLA2G4F, PLA2G5, PLAA, PLIN5, PLP1, PM20D1, PNPLA3, PNPLA8, PON1, PON2, PON3, PPARA, PPARD, PPARG, PPARGC1A, PRKAA1, PRKAA2, PRKAB1, PRKAB2, PRKAG1, PRKAG2, PRKAG3, PRKAR2B, PRXL2B, PTGDS, PTGES, PTGES2, PTGES3, PTGIS, PTGR1, PTGR2, PTGR3, PTGS1, PTGS2, QKI, RGN, SCAP, SCD, SCD5, SCP2, SESN2, SGPL1, SIRT1, SIRT4, SLC22A13, SLC25A17, SLC27A1, SLC27A2, SLC27A3, SLC27A4, SLC27A5, SLC27A6, SLC45A3, SOX9, SREBF1, TBXAS1, TECR, TECRL, TH, THEM4, THEM5, THNSL2, TNFRSF1A, TREX1, TRIB3, TWIST1, TYRP1, TYSND1, UCP3, UGT1A8, WDTC1, XBP1

Column: Table1.xlsx-hallmark_pathway-gene
Genes (157): AADAT, ACAA1, ACAA2, ACADL, ACADM, ACADS, ACADVL, ACAT2, ACO2, ACOT2, ACOT8, ACOX1, ACSL1, ACSL4, ACSL5, ACSM3, ACSS1, ADH1C, ADH7, ADIPOR2, ADSL, ALAD, ALDH1A1, ALDH3A1, ALDH3A2, ALDH9A1, ALDOA, AOC3, APEX1, AQP7, AUH, BCKDHB, BLVRA, BMPR1B, BPHL, CA2, CA4, CA6, CBR1, CBR3, CD1D, CD36, CEL, CIDEA, CPOX, CPT1A, CPT2, CRAT, CRYZ, CYP1A1, CYP4A11, CYP4A22, D2HGDH, DECR1, DHCR24, DLD, DLST, ECH1, ECHS1, ECI1, ECI2, EHHADH, ELOVL5, ENO2, ENO3, EPHX1, ERP29, ETFDH, FABP1, FABP2, FASN, FH, FMO1, G0S2, GABARAPL1, GAD2, GAPDHS, GCDH, GLUL, GPD1, GPD2, GRHPR, GSTZ1, H2AZ1, HADH, HADHB, HAO2, HCCS, HIBCH, HMGCL, HMGCS1, HMGCS2, HPGD, HSD17B10, HSD17B11, HSD17B4, HSD17B7, HSDL2, HSP90AA1, HSPH1, IDH1, IDH3B, IDH3G, IDI1, IL4I1, INMT, KMT5A, LDHA, LGALS1, LTC4S, MAOA, MCEE, MDH1, MDH2, ME1, METAP1, MGLL, MIF, MIX23, MLYCD, NBN, NCAPH2, NSDHL, NTHL1, ODC1, OSTC, PCBD1, PDHA1, PDHB, PPARA, PRDX6, PSME1, PTPRG, PTS, RAP1GDS1, RDH11, RDH16, REEP6, RETSAT, S100A10, SDHA, SDHC, SDHD, SERINC1, SLC22A5, SMS, SUCLA2, SUCLG1, SUCLG2, TDO2, TP53INP2, UBE2L6, UGDH, UROD, UROS, VNN1, YWHAH

Column: Table1.xlsx-kegg_pathway-gene
Genes (42): ACAA1, ACAA2, ACADL, ACADM, ACADS, ACADSB, ACADVL, ACAT1, ACAT2, ACOX1, ACOX3, ACSL1, ACSL3, ACSL4, ACSL5, ACSL6, ADH1A, ADH1B, ADH1C, ADH4, ADH5, ADH6, ADH7, ALDH1B1, ALDH2, ALDH3A2, ALDH7A1, ALDH9A1, CPT1A, CPT1B, CPT1C, CPT2, CYP4A11, CYP4A22, ECHS1, ECI1, ECI2, EHHADH, GCDH, HADH, HADHA, HADHB

Column: Table1.xlsx-reactome_pathway-gene
Genes (177): ABCC1, ABCD1, ACAA1, ACAA2, ACACA, ACACB, ACAD10, ACAD11, ACADL, ACADM, ACADS, ACADVL, ACBD4, ACBD5, ACBD6, ACBD7, ACLY, ACOT1, ACOT11, ACOT12, ACOT13, ACOT2, ACOT4, ACOT6, ACOT7, ACOT8, ACOT9, ACOX1, ACOX2, ACOX3, ACOXL, ACSBG1, ACSBG2, ACSF2, ACSF3, ACSL1, ACSL3, ACSL4, ACSL5, ACSL6, ACSM3, ACSM6, AKR1C3, ALDH3A2, ALOX12, ALOX12B, ALOX15, ALOX15B, ALOX5, ALOX5AP, ALOXE3, AMACR, AWAT1, CBR1, CBR4, CPT1A, CPT1B, CPT2, CRAT, CROT, CYP1A1, CYP1A2, CYP1B1, CYP2C19, CYP2C8, CYP2C9, CYP2J2, CYP2U1, CYP4A11, CYP4A22, CYP4B1, CYP4F11, CYP4F2, CYP4F22, CYP4F3, CYP4F8, CYP8B1, DBI, DECR1, DECR2, DPEP1, DPEP2, DPEP3, ECHS1, ECI1, ECI2, EHHADH, ELOVL1, ELOVL2, ELOVL3, ELOVL4, ELOVL5, ELOVL6, ELOVL7, EPHX2, FAAH, FAAH2, FADS1, FADS2, FASN, GGT1, GGT5, GPX1, GPX2, GPX4, HACD1, HACD2, HACD3, HACD4, HACL1, HADH, HADHA, HADHB, HAO2, HPGD, HPGDS, HSD17B12, HSD17B3, HSD17B4, HSD17B8, HTD2, LTA4H, LTC4S, MAPKAPK2, MCAT, MCEE, MECR, MID1IP1, MLYCD, MMAA, MMUT, MORC2, NDUFAB1, NUDT19, NUDT7, OLAH, PCCA, PCCB, PCTP, PECR, PHYH, PLA2G4A, PON1, PON2, PON3, PPARD, PPT1, PPT2, PRKAA2, PRKAB2, PRKAG2, PRXL2B, PTGDS, PTGES, PTGES2, PTGES3, PTGIS, PTGR1, PTGR2, PTGS1, PTGS2, RXRA, SCD, SCD5, SCP2, SLC22A5, SLC25A1, SLC25A17, SLC25A20, SLC27A2, SLC27A3, TBXAS1, TECR, TECRL, THEM4, THEM5, THRSP

Column: Table2.xlsx-supplemental_Table_S2-gene
Genes (24): ACOT12, ACOX2, ACSM5, ADH1B, ADH4, ADIPOQ, APOA1, APOC3, AVPR1A, BDH2, BMPR1B, CAV1, CD36, CIDEA, ELOVL2, ELOVL4, FMO1, GABARAPL1, INMT, NR4A3, PDK4, PLA2G5, PON1, PTGIS

Column: Table4.xlsx-mRNA-Unnamed_0
Genes (164): A2M, ABCA6, ABCA9, ABCC9, ABI3BP, ADAM23, ADAMTSL3, ADIPOQ, AKT3, ANTXR1, ARHGAP20, ARHGEF10, ARHGEF25, ATP1B2, BCHE, BHLHE22, BHMT2, BNC2, BOC, C1QTNF2, C1QTNF7, CAVIN2, CCDC69, CCDC80, CD1D, CD207, CD36, CDO1, CH25H, CHRDL1, CNRIP1, CNTN4, COL14A1, CPE, CPED1, CRTAC1, CXCL12, CYBRD1, CYP1B1, DAAM2, DDR2, DIPK2B, DZIP1, ECM2, EFEMP1, EMCN, ERG, FABP4, FAM107A, FAM124B, FAM13C, FAT4, FBLN5, FBN1, FBXL7, FERMT2, FHL5, FOXN3, FXYD1, FZD4, GALNT16, GALNT17, GAS7, GDF6, GFRA2, GHR, GJC1, GLI3, GUCY1A1, GUCY1B1, HDGFL3, HEG1, HHIP, HTR2A, IGF1, INMT, JAM2, JAM3, KCNJ8, KCTD12, LAYN, LDB2, LEPR, LGI4, LHX6, LRCH2, LRRC70, MAP1B, MAPK10, MCAM, MCC, MEF2C, MFAP4, MFAP5, MGP, MMRN1, MMRN2, MPDZ, NAP1L2, NHSL2, NRXN3, NUDT10, OGN, OLFML2B, PABPC4L, PABPC5, PDE1A, PDE2A, PDE7B, PEG3, PLPP1, PREX2, PRG4, PRKG1, PTGIS, PTN, QKI, RBMS3, RDX, RECK, RERG, RGS5, RHOJ, RNF150, RSPO1, RTL5, RUNX1T1, SCN4B, SERPINF1, SERPING1, SETBP1, SFRP1, SGCD, SLIT2, SLIT3, SMARCD3, SOCS2, SPARCL1, SPON1, STARD9, SVEP1, TCEAL7, TCF23, TCF4, TDRD10, TEK, TENM3, TLL1, TMEM47, TMTC1, TNS1, TNS2, TNXB, TSHZ3, VTN, ZCCHC24, ZDHHC15, ZEB1, ZNF135, ZNF423, ZNF471, ZNF521, ZNF677, ZNF835

Column: Table5.xlsx-mRNA-CCDC80
Genes (38): AKT3, ANTXR1, BCHE, C1QTNF7, CHRDL1, CNRIP1, CRTAC1, CYP1B1, DAAM2, FBN1, FZD4, GALNT16, GDF6, HEG1, KCNJ8, LGI4, LRCH2, MCC, MFAP5, MMRN1, MMRN2, NAP1L2, NUDT10, OGN, PDE2A, RERG, RTL5, RUNX1T1, SERPINF1, SFRP1, SOCS2, SPON1, SVEP1, TLL1, VTN, ZCCHC24, ZDHHC15, ZNF423
